Paper: PMC7554318
Source: Rummagene, which extracts columns of genes from supplementary tables. Genes are given as human symbols even where the study used another organism, and not in the table's order.

Column: fcell-08-579629.nxml--Gene
Caption: Master Mix (Vazyme, Nanjing, China). The primers used for real-time PCR are listed in **Table 1**  List of the human-specific primer sequences used for qPCR analysesSTAT1p53Bcl-2p38p21MDM2CDK4Cyclin D1IL-6IL-8GLUT1HK IILDHAβ-tubulin
Genes (8): TCEAL1, BCL2, MDM2, STAT1, CDK4, SLC2A1, LDHA, IL6
